Paper: PMC11959081
Gene lists read by software from the paper's tables and supplementary files (Rummagene). Names were converted to human gene symbols, whatever the organism studied; row order is not kept.

Column: Table_1.docx-0-Gene_symbol
Genes (111): HFE, VEGFA, PRPH, CNTN6, GRN, CYLD, SPG11, TRIB3, PFN1, KIF5A, ARHGEF28, ARPP21, TARDBP, EWSR1, SQSTM1, EFEMP1, ADARB1, SOD2, LOX, MATR3, FIG4, CYP2D6, DCTN1, ANG, TXNRD1, TAF15, AGT, SLC52A3, PLEKHG5, CDH13, ITPR2, KDR, SYNE1, SCN7A, TIA1, FUS, KIFAP3, DNAJC7, ATXN2, GRB14, ANXA11, RBCK1, DIAPH3, SPG7, TNIP1, PPARGC1A, TBK1, SUSD1, PON1, AR, OPTN, DYNC1H1, DPP6, SPAST, TGM6, CAMTA1, SNPH, NIPA1, TRPM7, CDH22, HNRNPA1, CFAP410, NEFL, CCS, ZNF106, ZNF512B, ERBB4, UNC13A, ODR4, SPTLC1, GLT8D1, DOC2B, SOD1, PSMC4, ATXN1, SEMA6A, UBQLN2, TFAM, CHCHD10, APEX1, FEZF2, CX3CR1, CRIM1, NEFH, RAMP3, SARM1, C9orf72, SS18L1, CCNF, EPG5, PON2, ENAH, TUBA4A, CHMP2B, LMNB1, HEXA, VRK1, CDC25B, NEK1, CNTN4, OGG1, ZFP64, DISC1, SIGMAR1, SLC39A11, MAPT, WDR7, VCP, PNPLA6, ALS2, SETX
